Gene lists read by software from the paper's tables and supplementary files (Rummagene). Names were converted to human gene symbols, whatever the organism studied; row order is not kept.

Genes (19): KRT19 CYP3A4 SERPINA1 RET HNF4A KRT8 CDK1 GFRA1 KRT7 CYP7A1 DDX4 GAPDH ALB FOXA1 AFP TAT ZBTB16 MAGEA4 CDK2
Column: oncotarget-07-8879.nxml--Gene
Caption: according to the protocol described previously [45]. The primer pairs of selected genes, including GPR**1**  The primer sequences of genes used for RT-PCRUCHL1GPR125GFRA1PLZFMAGEA4RETVASACK7CK19CK8CK18ALBAFPFOXA1CYP7A1HNF4ACYP3A4AATTDOTATTFCYP1A2GATA4β-CATENINCYCLIN A2CYCLIN B1CYCLIN D1CYCLIN E1CDK1CDK2GAPDH

Paper: PMC4891011
